Paper: PMC11259272
Gene lists read by software from the paper's tables and supplementary files (Rummagene). Names were converted to human gene symbols, whatever the organism studied; row order is not kept.

Column: pntd.0012318.s005.xlsx-Planilha1-GeneID; pntd.0012318.s005.xlsx-Planilha1-Gene_name
Genes (202): ADGRE1 ADGRE5 ADM ALOX5AP ANP32A APOBR AQP9 ARAP1 ARID3A ARRB2 B2M B4GALT5 BAZ1A BCL2A1 BCL6 BCL9L BID BMF BTG2 CAMKK2 CCL4 CD14 CD274 CD53 CD82 CDC42SE1 CFLAR CHI3L1 CHKA CHMP2A CISH CLEC4E CLIC4 CMTM6 COXFA4L3 CSF2RB CTSB CTSS CXCL16 CXCR4 CYBA CYBB DMXL2 DOK3 EFHD2 EHBP1L1 EIF1B FCAR FCER1G FCHSD2 FFAR2 FLOT1 FMNL3 FNDC3B FNIP2 FPR1 FPR2 FTH1 GAPT GCA GCLC GK GNG2 GPNMB GPR132 GPR65 GPR84 GPSM3 GRAMD1A GRB2 GRINA HCK HDGF HIF1A HLA-B HLA-C HLA-DRA HLA-E HLA-F HMOX1 HS3ST3B1 ICAM1 IER5 IFNGR1 IFNGR2 IGSF6 IMPDH1 IRAK2 ITGAM IVNS1ABP KCNJ2 LAPTM5 LAT2 LIMK2 LST1 LYN MAML2 MAP3K8 MARCKS MCEMP1 MCTP1 MEFV MFSD2A MLLT6 MOB3A MT2A MTF1 MYD88 N4BP1 NCF1 NCF4 NCOA4 NFAM1 NFAT5 NFKB1 NFKB2 NFKBIA NFKBIE NFKBIZ NIBAN1 NINJ1 ORM1 OTUD5 PBX2 PDE4B PDLIM7 PELI1 PFN1 PI3 PIK3AP1 PILRA PIM2 PLEKHM3 PLIN2 PNRC1 PPP1R18 PPP1R9B PRDX5 PRELID1 PRMT2IP PSMB8 PTAFR PTPN6 PTPRC QPCT RAB21 RAB5A RAB5C RAP2C RASSF5 RELA RHOG RILPL2 RNF144B RNF19B RNF24 SAMSN1 SEMA4A SEMA4D SERPINA1 SIGLEC10 SIGLEC5 SIGLEC9 SIRPA SKIL SLC15A3 SLC30A1 SLC35B2 SLC43A3 SLC7A7 SNAP23 SNN SNX10 SOCS3 SPI1 SPINT2 SRC STAT5A STEAP4 TAP1 TAPBP TCFL5 TFEC TLR2 TLR4 TMEM154 TMSB4X TNFAIP2 TNFAIP3 TNFAIP6 TNIP1 TP53INP2 TREM1 TRIP10 TXNIP TYROBP USF2 VASP VAV1 VNN2 ZC3H12A ZDHHC18

Column: pntd.0012318.s010.xlsx-Planilha1-mRNA_ID; pntd.0012318.s010.xlsx-Planilha1-mRNA_name
Genes (105): ADGRE1 ADGRE5 ADM ANP32A APOBR ARAP1 ARRB2 B2M B4GALT5 BAZ1A BMF BTG2 CAMKK2 CD82 CHMP2A CLEC4E CLIC4 CSF2RB CTSS CXCL16 CXCR4 CYBA DOK3 EFHD2 FCER1G FMNL3 FNIP2 FPR1 FPR2 FTH1 GCA GK GPR132 GPSM3 GRAMD1A HCK HDGF HIF1A HLA-C HLA-F HMOX1 ICAM1 IER5 IFNGR2 IGSF6 IMPDH1 ITGAM IVNS1ABP LAT2 LST1 LYN MAP3K8 MARCKS MCEMP1 MEFV MOB3A N4BP1 NCF1 NCF4 NFAM1 NFKB1 NFKB2 NFKBIA NFKBIE NFKBIZ PBX2 PDE4B PDLIM7 PFN1 PIK3AP1 PILRA PLIN2 PNRC1 PPP1R18 PPP1R9B PRDX5 PRELID1 PRMT2IP RAB5C RASSF5 RELA RILPL2 RNF144B SEMA4A SEMA4D SERPINA1 SIGLEC10 SIGLEC9 SIRPA SLC30A1 SLC35B2 SLC7A7 SNAP23 SNN SNX10 SOCS3 SPINT2 TAP1 TAPBP TMEM154 TNFAIP3 TNIP1 TP53INP2 VASP ZC3H12A
